Paper: PMC11975116
Gene lists read by software from the paper's tables and supplementary files (Rummagene). Names were converted to human gene symbols, whatever the organism studied; row order is not kept.

Column: pcbi.1012885.s001.pdf-0-Gene_name
Genes (31): ACAN, PRDM9, HIC1, WDR7, NACA, INS, PRNP, DRD4, CNBP, CACNA1C, SLC6A3, TMCO1, GP1BA, PER3, NOS3, VWA1, MUC7, CUL4A, NOP56, EIF3H, FXN, IL4, MUC6, MUC1, IL1RN, PLIN4, CEL, NLRP3, C9orf72, MUC22, ABCA7

Column: pcbi.1012885.s001.pdf-1-CSTB
Genes (9): TAF1, DUX4, SLC6A4, TCHH, PCSK6, AVPR1A, TENT5A, EIF4A3, MAOA
